Paper: PMC3071292
Source: Rummagene, which extracts columns of genes from supplementary tables. Genes are given as human symbols even where the study used another organism, and not in the table's order.

Column: v1.xml-Table_1-Protein
Genes (6): ANP32A CERT1 KSR1 RAF1 SET TRAF2
